Paper: PMC6966835 (part 3 of 4)
Source: Rummagene, which extracts columns of genes from supplementary tables. Genes are given as human symbols even where the study used another organism, and not in the table's order.

Column: 40104_2019_412_MOESM9_ESM.xlsx-T0T2_HubScores_WGCNA-Unnamed_1
Genes (104): AAK1 ABRA ARHGEF2 ARID5B ARMC7 ATOSB ATP1A1 ATP2B3 ATP6V1G1 BACH2 BCL7A BMAL1 BPNT1 CASC3 CDC7 CERK CHCHD4 CNOT9 CNRIP1 DFFB DMRT2 DNAJB1 DZANK1 EFR3B EN1 ENDOV FDXACB1 FGF1 FN3KRP FUCA1 GBA2 GFRA2 GLIS2 GMPR2 HOMEZ INKA2 KBTBD7 MAFF METAP1 MRAS MSL1 MYO19 NAA40 NDEL1 NEU3 NFKBID NPAS2 OSBPL7 PANK1 PARP16 PAXIP1 PDK4 PGAM1 PGAP4 PHF13 PHKG2 PIK3C2B PLA2G7 PLEKHH3 POLR2H PPIF PRDM15 PXYLP1 RAB40B RHOF RNF44 RUNX1 SAP30 SCAMP2 SEMA4C SERTAD3 SIRAL2 SIRT4 SLC22A16 SLC31A2 SLC35D1 SLC39A7 SLC47A1 SLC4A3 SMURF1 SOX8 SOX9 SS18L1 SYNJ2 TENT4A TIGAR TIMM22 TIRAP TMEM106A TMEM39B TNFAIP3 TRIM32 TRIM65 TXNDC11 UBE2Z ULK3 VANGL1 WDR82 WNT9A XPO6 YPEL2 ZBTB14 ZNF518B ZNHIT3

Column: 40104_2019_412_MOESM9_ESM.xlsx-T0T2_HubScores_WGCNA-Unnamed_5
Genes (31): ABCG2 ACTG2 AFAP1L1 CHRND CHTF18 CITED2 ELL3 EMP2 HARS2 INPP5K LDLRAD4 MAST1 MATN4 MYCBPAP NUDT5 P4HTM PLEKHN1 PTPN6 RABEPK RAC2 RASGRP2 RYR3 SHF STAR SYT7 SYTL4 TMEM164 TRAF3IP2 TYROBP WDSUB1 ZKSCAN5

Column: 40104_2019_412_MOESM9_ESM.xlsx-T0T2_HubScores_WGCNA-Unnamed_9
Genes (85): ACAA1 ADAMTS2 ADCY5 ADIRF AEBP1 AGT ALDH1L1 ALDOC APOE ARHGAP10 ARHGAP22 AXL BGN BOK CDR2L CERCAM CHRD CIDEC CMTM7 COL16A1 COL1A1 COL4A2 COL5A1 COL5A3 COL6A3 CSAD CSDC2 CYB561D2 CYP2S1 DGAT2 DPH2 EFNB1 EFS EVA1B FASN FBLN1 FKBP10 FMOD GALNT10 GSN IGFBP4 IMPDH1 ITM2C LASP1 LGALS12 LIPE LOXL2 LTBP3 LZTS2 MMP19 MMP2 MRC2 NOTCH3 NTN1 ORAI2 PDGFRB PGD PHETA2 PLIN1 PPP1R1B PRR5L PTGR1 PTPRS PTPRU RAB43 RETSAT SDC1 SFRP1 SFRP5 SGSH SH3BP2 SLC1A5 SLC25A22 SLC49A3 SLIT3 SPARC SRC SULT1A3 TBC1D10A TKT TRABD2B TRAM2 TSPO VASN VAT1

Column: 40104_2019_412_MOESM9_ESM.xlsx-T0T2_HubScores_WGCNA-Unnamed_13
Genes (1912): A4GALT AAAS AAMP AAR2 AARS1 AARS2 ABCA3 ABCB8 ABCD1 ABCF1 ABCF3 ABCG4 ABHD11 ABHD12 ABHD14A ABHD16A ABHD17A ABHD8 ABLIM2 ACAD9 ACADS ACADVL ACAP3 ACE ACO2 ACOT8 ACP4 ACP6 ACRBP ACSF3 ACSS2 ACTMAP ACTN3 ACTR1A ACTR1B ACVRL1 ADAM15 ADAP1 ADARB1 ADCK2 ADCY2 ADCY9 ADD1 ADGRB2 ADI1 ADPRS ADRA2C ADRM1 AGAP1 AGAP3 AGRN AHCY AIP AK1 AKR1A1 AKR1B1 AKR7A2 AKT1S1 AKT2 ALAD ALDH16A1 ALG12 ALG3 ALKBH4 ALKBH6 ALKBH7 ALYREF AMBRA1 AMIGO1 ANAPC15 ANKRD13B ANKRD2 ANKRD54 ANKRD61 ANKZF1 ANTKMT ANXA11 ANXA6 AP1B1 AP1M1 AP1S1 AP2A1 AP2A2 AP2M1 AP2S1 AP3D1 AP4M1 AP5B1 APBA3 APBB3 APEH APEX2 APMAP APOA1 ARAF ARAP1 ARF5 ARFGAP2 ARFRP1 ARHGAP1 ARHGDIA ARHGEF1 ARHGEF10L ARHGEF7 ARL8A ARMC5 ART1 ARVCF ASB1 ASB10 ASB13 ASB16 ASB18 ASB2 ASB6 ASPDH ASPSCR1 ASS1 ATAD3A ATF4 ATF6B ATG2A ATG4B ATG4D ATG7 ATN1 ATP13A1 ATP13A2 ATP2A1 ATP2A3 ATP5F1D ATP5MC1 ATP5MC2 ATP6AP1 ATP6V0A1 ATP6V0B ATP6V0D1 ATP6V1F ATP9A ATPAF2 ATRIP ATXN7L3 AUP1 AURKAIP1 AXIN1 B3GALT4 B3GALT6 B3GAT3 B4GALT2 B4GALT3 B4GAT1 B9D2 BABAM1 BABAM2 BAD BAG6 BAHD1 BAIAP2L2 BAP1 BCAM BCAP31 BCAS3 BCAT2 BCKDK BCL2L13 BCL7C BCR BCS1L BIN1 BLTP2 BLVRA BNIP3 BOLA1 BORCS5 BORCS6 BRD4 BRD9 BRF2 BRI3 BRMS1 BSCL2 BTBD2 BUD23 BUD31 BYSL C11orf68 C11orf98 C19orf25 C19orf47 C19orf53 C1QBP C1QTNF1 C1QTNF2 C1orf122 C1orf174 C2CD2L C2CD3 C8orf82 CABIN1 CABLES2 CACFD1 CACNA1S CACNB1 CACNG1 CACNG6 CACTIN CALCOCO1 CAMK2A CAMK2B CAMTA2 CAND2 CAPN1 CAPN10 CAPN2 CAPN3 CAPNS1 CARD19 CARM1 CARS1 CARS2 CASKIN2 CASQ1 CAV3 CAVIN1 CC2D1A CC2D1B CCAR2 CCDC107 CCDC124 CCDC22 CCDC71 CCDC85C CCDC92 CCDC97 CCM2 CCND3 CCNK CCNQ CCS CCT5 CCT7 CD151 CD2BP2 CD320 CD63 CD81 CD82 CD93 CDC25B CDC34 CDC37 CDC42EP1 CDH15 CDH5 CDIP1 CDIPT CDK10 CDK16 CDK2AP2 CDK3 CDK5RAP3 CDK9 CDPF1 CELSR2 CEP164 CERS4 CERS5 CFD CHCHD10 CHCHD5 CHERP CHFR CHID1 CHLSN CHMP1A CHMP6 CHMP7 CHPF CHST10 CHST12 CIAO2B CIAPIN1 CIB1 CIC CIZ1 CKM CLCN4 CLDN7 CLEC16A CLEC3B CLIP2 CLN6 CLPB CLPP CLPTM1 CLPTM1L CLSTN1 CLTB CNDP2 CNKSR1 CNN1 CNPY3 CNTFR COG1 COG4 COG7 COL6A1 COMMD4 COMMD5 COMMD9 COMT COMTD1 COPG1 COPS7A COPZ1 COPZ2 COQ8A COQ9 CORO1B CORO6 COX10 COX19 COX4I1 COX4I2 COX5A COX5B COX6A2 CPPED1 CPSF4 CRAT CREB3 CREB3L4 CRELD1 CRHR2 CRKL CRTC1 CRTC2 CRYL1 CSNK1D CSNK1G2 CSRP1 CSTB CSTF1 CTBP1 CTDNEP1 CTDP1 CTDSP1 CTIF CTNNA1 CTNS CTPS2 CTSA CTSB CTSD CTTN CUEDC1 CUEDC2 CUTA CUX1 CXXC1 CYB561A3 CYB5R1 CYB5R3 CYBC1 CYC1 CZIB D2HGDH DAAM2 DAGLB DBNDD2 DBNL DCAF15 DCAF7 DCAKD DCPS DCTN2 DCTN3 DCTPP1 DCXR DDA1 DDAH2 DDB1 DDOST DDRGK1 DDX23 DDX24 DDX28 DDX41 DDX49 DDX51 DDX54 DDX56 DEAF1 DEDD DEF8 DELE1 DENND2B DENND4B DENND5A DERPC DES DGAT1 DGKQ DHCR24 DHCR7 DHDDS DHRS1 DHRS11 DHRS13 DHRS4 DHRS7B DHRS7C DHX16 DHX32 DHX37 DHX8 DIAPH1 DIS3L2 DLST DMAC2 DMAP1 DMWD DNAJB2 DNAJB6 DNAJC5 DNASE1L1 DNM2 DNPEP DOHH DOT1L DPAGT1 DPH1 DPM2 DPP3 DPP9 DRAP1 DRC3 DRC4 DRG1 DRG2 DTNBP1 DTX2 DTYMK DUS1L DUS3L DUSP22 DUSP23 DUSP28 DUSP8 DVL1 DVL2 DVL3 DXO DYRK1B DYSF EARS2 ECE1 ECH1 ECHS1 ECSIT EDC3 EDC4 EEF1A2 EEF1D EEF1G EEF2 EEFSEC EEPD1 EFEMP2 EFTUD2 EHD1 EHD2 EIF1AD EIF2B2 EIF2B3 EIF2B4 EIF2B5 EIF3B EIF3D EIF3F EIF3G EIF3I EIF3L EIF4A3 EIF4EBP1 EIF4G1 EIF6 EIPR1 ELAC2 ELMOD3 ELOB ELP6 EMC1 EMC10 EMC9 EMILIN1 EML3 ENDOG ENHO ENO1 ENO3 ENSA ENTPD6 ENTREP3 EP400 EPN1 EPN2 ERAL1 ERBB2 ERCC2 ERGIC1 ERGIC3 ERI3 ERP29 ESAM ESS2 ESYT1 ESYT2 ETFB ETHE1 EVC EVI5L EVL EXOC2 EXOC3 EXOC7 EXOSC10 EXOSC4 EXOSC5 EXT2 F10 FAAH FAAP100 FADD FAM131A FAM171A2 FAM193A FAM20C FAM219A FAM234A FAM3A FAM53A FAM89B FANCI FARSA FASTK FASTKD4 FBH1 FBL FBRS FBXL12 FBXL15 FBXL18 FBXL6 FBXO7 FCGRT FCSK FDXR FEM1A FEN1 FGFRL1 FHIP1A FHIP2B FHL3 FHOD1 FIBP FIS1 FITM1 FIZ1 FKBP4 FKBP8 FLAD1 FLII FLNA FLOT1 FLOT2 FMC1 FN3K FOLR2 FOXJ2 FOXK1 FOXK2 FOXP4 FOXRED1 FPGS FRMD8 FRS3 FSCN2 FSTL3 FTL FTSJ1 FUOM FUS FUZ FXR2 FZR1 G6PC3 G6PD GAA GAK GALK1 GALNT17 GALT GAMT GAPDH GAS6 GATD1 GBA1 GBGT1 GCAT GCHFR GCK GCN1 GDI1 GDI2 GEMIN7 GEMIN8 GET3 GFOD2 GFUS GGA1 GHDC GID8 GINS2 GIPC1 GLI4 GLMP GMDS GMEB2 GMPPA GNA12 GNB1L GNB2 GNL3L GNMT GNPDA1 GOT2 GPAA1 GPANK1 GPAT4 GPATCH3 GPC1 GPD1 GPI GPR107 GPR108 GPR137 GPR157 GPS1 GPS2 GPT GPX4 GRAMD1A GRB2 GRHPR GRINA GRK2 GRK4 GRK6 GRN GRTP1 GRWD1 GSE1 GSS GSTK1 GSTZ1 GTF2F1 GTF3C1 GTF3C2 GTPBP1 GTPBP2 GTPBP3 GTPBP4 GUK1 GYS1 H2AJ H6PD HAGHL HARS1 HAUS7 HAX1 HCFC1R1 HCN2 HDAC11 HDAC3 HDAC6 HDGF HDGFL2 HDHD5 HGH1 HGS HIF1AN HIGD2A HMBS HMCES HMG20B HMGA1 HMGXB3 HMOX2 HOOK2 HOXC10 HOXD9 HR HRAS HRC HSD11B1L HSD17B10 HSD17B8 HSF1 HSPB6 HSPBP1 HTRA1 HTT HYAL1 HYI IAH1 IBA57 ICAM2 IDH2 IDH3G IDUA IFT140 IGFBP2 IGSF8 IL17RA ILK ILKAP ILRUN IMP4 INO80E INPPL1 INSYN1 INTS1 INTS11 INTS15 INTS3 INTS5 IP6K1 IPO13 IPO4 IPO9 IRAK1 IRF2BP1 IRF3 ISCU ISLR ISOC2 ITGA7 ITGB4 ITGB5 ITPK1 ITPKC ITPRIP JPT1 JPT2 JRK JSRP1 JUP KAT5 KAT8 KATNB1 KCNAB3 KCTD13 KCTD2 KDM4B KDM8 KEAP1 KHK KIAA0513 KIAA2013 KIF1C KIF3C KLC4 KLF16 KLHDC3 KLHDC4 KLHDC8B KLHL22 KLHL26 KLHL36 KNOP1 KPTN KRI1 KRTCAP2 KSR1 L3MBTL2 LAMB2 LAMP1 LAMTOR1 LAMTOR4 LDB3 LDHD LEMD2 LENG1 LETM1 LGALS1 LHPP LIG1 LIG3 LIMK1 LIN7B LINGO1 LMAN2 LMAN2L LMBR1L LMF1 LMF2 LMTK2 LONP1 LPIN3 LRFN3 LRP10 LRP3 LRPAP1 LRRC20 LRRC41 LRRC47 LRRC8A LRWD1 LSM14B LSM2 LSM4 LSM7 LTBP4 LTBR LYPLA2 LYSMD1 LZTR1 LZTS1 LZTS3 MACROD1 MAD1L1 MAD2L2 MAFG MAFK MAGED1 MAGIX MAMSTR MAP1LC3A MAP1S MAP2K2 MAP2K3 MAP2K7 MAP3K10 MAP3K11 MAP3K14 MAP3K3 MAP7D1 MAPK12 MAPK3 MAPK7 MAPK8IP1 MAPK8IP3 MAPKAPK2 MAPKAPK3 MARCHF2 MARCHF9 MARK2 MARK4 MAST2 MAVS MAZ MBD3 MBOAT7 MBTPS1 MCAT MCM7 MCRIP1 MCRIP2 MCRS1 MDC1 MDH2 MEA1 MECP2 MED16 MED22 MED24 MED25 MED27 MED8 MED9 MEF2D MEN1 MEPCE MESD METTL13 METTL22 METTL25B METTL26 MFGE8 MFN2 MFSD11 MGAT1 MGAT4B MGMT MGRN1 MGST3 MIB2 MICALL1 MICOS13 MICU1 MIEF2 MIEN1 MIER2 MIF MIF4GD MIIP MINDY1 MINK1 MKNK2 MLF2 MLLT1 MLST8 MLX MLXIP MMP28 MMS19 MOB2 MOGS MON1A MOSPD3 MPI MPP1 MPRIP MPV17L2 MRI1 MRM3 MROH1 MRPL10 MRPL11 MRPL12 MRPL16 MRPL17 MRPL2 MRPL24 MRPL27 MRPL28 MRPL36 MRPL37 MRPL38 MRPL4 MRPL40 MRPL45 MRPL52 MRPL54 MRPL55 MRPL57 MRPL58 MRPS11 MRPS12 MRPS18A MRPS18B MRPS21 MRPS23 MRPS25 MRPS26 MRPS27 MRPS34 MRPS7 MRPS9 MSN MSRB1 MTCH1 MTG1 MTG2 MTMR14 MTMR3 MTOR MTSS2 MUS81 MVB12A MVB12B MVD MVK MXD4 MYADML2 MYBBP1A MYBPC2 MYBPH MYG1 MYH14 MYL11 MYL9 MYLK2 MYO18B MYO1C MYOZ1 MYOZ3 MYPOP NAA10 NAA60 NABP2 NAGPA NALF2 NAP1L4 NAPA NARF NAXD NAXE NCAPH2 NCDN NCKIPSD NCLN NCSTN NDRG2 NDST1 NDUFA10 NDUFA11 NDUFA13 NDUFA8 NDUFA9 NDUFAF3 NDUFAF8 NDUFB10 NDUFB11 NDUFB7 NDUFB8 NDUFS2 NDUFS3 NDUFS8 NDUFV1 NELFA NELFCD NELFE NENF NEU1 NEURL1 NEURL2 NF2 NFKB2 NFKBIB NFKBIL1 NFYC NHEJ1 NISCH NLE1 NME2 NMRAL1 NOC2L NOC4L NOL3 NOP14 NOP53 NOP9 NOSIP NPLOC4 NPR1 NPRL3 NQO2 NR1H2 NR2F6 NRBP1 NSD2 NSDHL NSFL1C NT5M NTHL1 NTMT1 NTPCR NUBP2 NUCB1 NUDCD3 NUDT18 NUDT22 NUMA1 NUP214 NUP62 NUP85 NUTF2 NXT1 OAZ1 OBSL1 OCEL1 OCRL OGDH OGFOD2 OGFR ORAI1 OS9 OSBPL2 OSGEP OTUB1 OTUD5 OXLD1 P2RY2 P3H4 P4HB PACS1 PACSIN3 PAF1 PAK4 PALM PAM16 PANK4 PAQR7 PARD6A PARK7 PARVB PATZ1 PBXIP1 PC PCBP1 PCBP2 PCCB PCDH1 PCDH12 PCDHGA4 PCED1A PCGF2 PCID2 PCIF1 PCNX3 PCOLCE PCYT2 PDCD11 PDE4A PDLIM7 PDXK PEF1 PELI3 PELP1 PEPD PES1 PET100 PEX14 PEX16 PEX5 PEX6 PFKL PFKM PFKP PGAM2 PGAP2 PGLS PGM1 PGM5 PGP PGS1 PHB1 PHB2 PHC1 PHC2 PHF2 PHF5A PHLDB1 PHLDB3 PHRF1 PI4KB PICK1 PIDD1 PIGQ PIGT PIGU PIH1D1 PIN1 PINK1 PIP4K2B PIP5K1C PITPNA PITPNM1 PITRM1 PITX1 PKD1 PKN1 PKNOX2 PLA2G6 PLBD2 PLCB3 PLD3 PLEC PLEKHA4 PLEKHM2 PLIN3 PLIN4 PLOD1 PLP2 PLPP7 PLSCR3 PLVAP PLXNA1 PLXNB1 PLXND1 PMVK PNPLA2 PNPLA6 POC1A PODXL2 POLD1 POLD2 POLDIP2 POLDIP3 POLG POLL POLR1A POLR1D POLR1H POLR2C POLR2E POLR2F POLR2I POLR3D POLR3K POLRMT POMGNT1 POMT1 POP4 POP7 POR PPIB PPIH PPIL2 PPM1F PPM1G PPME1 PPOX PPP1CA PPP1R11 PPP1R12B PPP1R12C PPP1R14B PPP1R1A PPP1R35 PPP1R37 PPP2R1A PPP2R5D PPP4C PPP5C PPP6R1 PPP6R2 PPT2 PQBP1 PRADC1 PRCC PRDX2 PRDX5 PRDX6 PREB PRIM2 PRKACA PRKCSH PRMT1 PRMT2IP PRMT5 PRMT7 PROB1 PRPF19 PRPF31 PRPF40B PRPF6 PRPF8 PRPSAP1 PRR14 PRRC2A PRRT3 PRX PRXL2B PSAP PSEN2 PSENEN PSKH1 PSMA7 PSMB1 PSMB3 PSMB4 PSMC3 PSMC4 PSMD13 PSMD3 PSMD4 PSMD8 PSME1 PSME3 PSMF1 PSMG3 PSMG4 PTDSS1 PTDSS2 PTGES2 PTK2 PTOV1 PTP4A3 PTRH1 PTTG1IP PUF60 PWWP2B PXDN PYCR3 PYGM QPCTL QSOX1 QTGAL R3HDM4 RAB11B RAB11FIP3 RAB1B RAB3A RAB3D RAB5C RABEP2 RABGGTA RAC1 RAC3 RACK1 RAD9A RAF1 RALGAPA2 RALY RAMP1 RAMP2 RANBP3 RANGAP1 RANGRF RAPGEF1 RASIP1 RBCK1 RBM10 RBM22 RBM38 RBM42 RCC1L RCE1 RDH13 RECQL5 RELA RER1 RETREG2 RETREG3 REX1BD REXO1 REXO4 RFC2 RFNG RFXANK RGMA RGP1 RGS12 RHBDD2 RHBDL1 RHOC RIC8A RILPL1 RING1 RIPOR1 RIPPLY1 RNASEH2C RNASEK RND2 RNF10 RNF123 RNF126 RNF157 RNF166 RNF181 RNF187 RNF220 RNF25 RNF26 RNF40 RNF5 RNH1 RNPEPL1 ROGDI ROM1 ROMO1 RPA1 RPAP1 RPL10 RPL13 RPL18 RPL27 RPL28 RPL29 RPL3 RPL35 RPL3L RPL7A RPLP0 RPLP2 RPN1 RPP21 RPP25L RPS11 RPS13 RPS15 RPS16 RPS2 RPS20 RPS21 RPS23 RPS27 RPS28 RPS3 RPS5 RPS6KA4 RPS6KB2 RPS8 RPS9 RPTOR RPUSD3 RPUSD4 RRAGA RRAS RRP1 RRP12 RRP1B RRP36 RRP7A RRP8 RRP9 RSPH9 RTCB RTF2 RTKN RTL6 RTN2 RTN4RL2 RUNDC1 RUSC1 RUVBL1 RUVBL2 RXRA RXRB SACK1H SAE1 SAMM50 SAP18 SAP30BP SART1 SAYSD1 SBF1 SCAF1 SCAMP3 SCAMP4 SCAND1 SCAP SCLY SCMH1 SCN1B SCN4A SCNM1 SCRN2 SCYL1 SDF4 SEC13 SEC24C SEC31A SEC61A2 SELENBP1 SELENOH SELENOM SELENON SELENOO SEMA4D SEMA6B SEMA6C SEPTIN1 SEPTIN9 SERF2 SERINC2 SERPINF1 SERPING1 SESN2 SETD1A SETD3 SF3A1 SF3B2 SF3B3 SF3B4 SGCA SGSM3 SGTA SH2B2 SH3BGRL3 SH3BP5L SH3GLB2 SHC1 SHISA4 SHKBP1 SHMT1 SHMT2 SHROOM1 SIDT2 SIGMAR1 SIL1 SIN3B SIPA1 SIRT2 SIRT5 SIX2 SKIC2 SLC10A3 SLC22A17 SLC25A19 SLC25A28 SLC25A38 SLC25A39 SLC25A42 SLC29A1 SLC2A4 SLC2A4RG SLC2A8 SLC35A4 SLC35F6 SLC37A1 SLC37A4 SLC38A10 SLC38A12 SLC39A1 SLC3A2 SLC44A2 SLC48A1 SLC50A1 SLC5A6 SLC61A1 SLC66A2 SLC68A1 SLC75A1 SLC7A5 SMAP2 SMARCA4 SMARCB1 SMARCC2 SMARCD3 SMG5 SMG6 SMG9 SMOX SMPD1 SMPD2 SMPD4 SMPDL3B SMTN SMYD5 SND1 SNRNP200 SNRNP25 SNRPA SNRPB SNRPC SNRPD2 SNUPN SNX17 SNX21 SPATA20 SPG7 SPHK2 SPNS1 SPOUT1 SPR SPRYD3 SPRYD4 SPSB3 SRF SRL SRM SRP68 SRPK3 SSR2 SSR4 SSU72 ST3GAL1 ST3GAL3 ST6GALNAC4 STAC3 STARD10 STARD3 STEEP1 STING1 STK11 STK11IP STK16 STK24 STK25 STOML2 STRN4 STUB1 STX10 STX18 STX4 SUGP1 SUMO3 SUN2 SUPT5H SURF4 SUV39H1 SWSAP1 SYMPK SYN1 SYNGR1 SYNPO SYPL2 SYT12 TAB1 TADA3 TAF10 TAF6 TAF6L TALDO1 TAOK2 TARBP2 TAS1R1 TAS1R3 TBC1D10B TBC1D13 TBC1D17 TBC1D22A TBC1D25 TBC1D7 TBC1D9B TBCB TBCD TBKBP1 TBL3 TBX1 TCEA3 TCF25 TCN2 TCOF1 TCTA TDP1 TEAD2 TEAD3 TEAD4 TELO2 TEPSIN TESK1 TEX264 TFE3 TFEB TFIP11 TFPT TGFB1I1 TGIF2-RAB5IF TGM2 THAP11 THAP3 THAP4 THOC5 THOP1 THRA THTPA THYN1 TIGD5 TIMM17B TIMM29 TIMM50 TJAP1 TK2 TKFC TLE5 TLN1 TM9SF4 TMED3 TMED4 TMED9 TMEM101 TMEM109 TMEM11 TMEM143 TMEM147 TMEM150A TMEM160 TMEM161A TMEM175 TMEM184A TMEM185A TMEM208 TMEM214 TMEM222 TMEM223 TMEM258 TMEM259 TMEM266 TMEM38A TMEM52 TMEM53 TMEM88 TMEM94 TMOD4 TMT1B TMUB1 TMX2 TNFRSF1A TNFSF12 TNIP1 TNNC2 TNNI2 TOLLIP TOM1L2 TOMM34 TOP3A TOR1A TP53I11 TP53I13 TPCN1 TPD52L2 TPGS1 TPI1 TPP1 TPRG1L TRABD TRAF7 TRAP1 TRAPPC2L TRAPPC5 TRAPPC9 TRIM11 TRIM26 TRIM28 TRIM3 TRIM62 TRIM66 TRIM72 TRIOBP TRIP6 TRIR TRMT1 TRMT112 TRMT2A TRMU TRPC4AP TRPM4 TSC2 TSC22D4 TSEN34 TSEN54 TSLIG3C TSPAN10 TSPAN14 TSPAN17 TSPAN4 TSR3 TSSC4 TST TTC19 TTC9B TTI1 TTLL1 TTLL12 TUBA4A TUBA8 TUBB TUBG1 TUBGCP2 TUBGCP6 TUFM TWF2 TXN2 TXNDC15 TXNRD2 TYRO3 TYSND1 U2AF2 UBA1 UBAC2 UBALD1 UBAP2L UBB UBE2D4 UBE2J2 UBE2L6 UBE2M UBE2O UBE2QL1 UBE2S UBE3B UBFD1 UBL5 UBL7 UBOX5 UBQLN4 UBR4 UBTD1 UBTF UBXN1 UBXN6 UNC119 UNC45A UNC5A UQCC3 UQCC4 UQCRC1 URGCP URM1 UROD USE1 USF2 USP10 USP11 USP19 USP21 USP22 USP39 USP4 USP5 VARS1 VCP VIPAS39 VKORC1 VOPP1 VPS11 VPS16 VPS18 VPS25 VPS26B VPS26C VPS28 VPS37C VPS41 VPS51 VPS52 VPS53 VRK3 VSIR VWA1 VWA7 VWF WARS1 WASHC1 WBP2 WDFY2 WDR1 WDR13 WDR18 WDR24 WDR46 WDR5 WDR54 WDR55 WDR77 WDR83 WDR83OS WDTC1 WFIKKN1 WIPI2 WNK2 WRAP53 WRNIP1 WSCD1 WWP2 XAB2 XPNPEP1 XRCC1 XRCC6 YARS1 YBX2 YIF1A YIF1B YIPF3 YJU2 YJU2B YTHDF1 ZBED4 ZBTB22 ZBTB45 ZBTB47 ZBTB48 ZC3H18 ZC3H3 ZC3H7B ZDHHC14 ZDHHC16 ZDHHC18 ZDHHC7 ZER1 ZFAND2B ZFAT ZFPL1 ZFTRAF1 ZFYVE1 ZFYVE19 ZFYVE26 ZFYVE27 ZMAT5 ZMIZ2 ZNF174 ZNF18 ZNF205 ZNF213 ZNF219 ZNF282 ZNF319 ZNF335 ZNF362 ZNF384 ZNF408 ZNF428 ZNF444 ZNF496 ZNF511 ZNF512B ZNF524 ZNF526 ZNF579 ZNF592 ZNF598 ZNF646 ZNF687 ZNF688 ZNF710 ZNF768 ZNF771 ZNF777 ZNF784 ZNF787 ZNF821 ZNF865 ZNHIT1 ZNHIT2 ZNRD2 ZSCAN25 ZXDC

Column: 40104_2019_412_MOESM9_ESM.xlsx-T0T2_HubScores_WGCNA-Unnamed_17
Genes (145): AMFR AMZ2 AP3S2 APEX1 APTX ARIH2 ARPC2 ARPC5L ASH2L BAG1 BLMH BTBD9 BZW2 C9orf78 CCDC32 CCNDBP1 CCNY CDK4 CHCHD1 CHMP4B CHP1 CLNS1A COPS6 CUL4A DAD1 DERL2 DIABLO DUSP3 DYNLL2 EI24 EIF1 EMC3 ERCC3 EXO5 EXOC4 EXOSC2 FAM50A FBXW4 FGD1 FOXO4 FUNDC2 GLRX3 GNPAT GORASP1 GPN1 HAUS8 HMGN2 HPS4 HSBP1 HYAL2 ILF2 INO80C ITGB1BP2 JOSD1 KAT14 LAMTOR2 LAMTOR5 LIPT2 LRRC28 MAP3K4 MAPK1 METAP1D MGST2 MRPL15 MRPL18 MRPL20 MRPL43 MRPL51 MRPL9 MRPS24 MRRF MTFR1L NAPG NCK2 NDN NDUFS5 NEDD8 NEIL2 NOP10 NSG1 NTAN1 NUDC OAZ2 PDAP1 PEDS1 PFDN2 PFDN6 PIGC PITHD1 PLPBP POLE4 PSMB2 PSMB7 PSMC5 PSPC1 PTCD2 PWP1 RASSF3 RBFA RBM17 RITA1 RNF14 RPL21 RPL24 RPN2 RPS18 RPSA SELENOF SEPHS1 SH3BGR SLC25A26 SLC35B1 SLC35E1 SLC66A3 SMDT1 SNAPIN SNF8 SOD1 SPPL3 SPRING1 SS18L2 ST7 SUPT4H1 TAMM41 TBX6 TCEANC TFDP1 TIGD2 TMEM186 TMEM97 TMEM9B TP53RK TRIM41 TSC22D3 TSR2 TSSK4 TXNDC12 UBE2D2 UBE3D UROS USF1 VDAC3 XK ZC3HC1 ZNF333

Column: 40104_2019_412_MOESM3_ESM.xlsx-Worksheet-Unnamed_1
Caption: These changes were particularly intense in the case of mRNA genes, with 149 and 4**3**  Additional file 3: Table S3. Differentially dispersed mRNAs in the AL-T0/AL-T1 and AL-T0/AL-T2 contrasts
Genes (44): ADAMTS12 ADORA2B ALDH1L1 ASIC1 ATXN2L C5AR1 CDK13 CIDEA EPHX2 FAM180A FAXDC2 FGFR4 FMNL1 FMOD FRMD4A GAS7 GRM4 GTF2H4 IL18 INKA2 KCTD15 MTURN NEU3 OPA3 OSBPL6 PDK4 PIGH PIP4P1 PPP1R1B PRELID2 PYROXD2 RIPK3 SCAMP2 SERPINE2 SFRP1 SFRP5 SGK1 SRPRB TDP1 TICRR TMEM100 TMEM98 TRAM2 ZNF653

Column: 40104_2019_412_MOESM2_ESM.xlsx-ALT0ALT1_DE_proteincodings-Unnamed_1
Caption: the case of mRNA genes, with 149 and 435 DE mRNAs in AL-T0/AL-T1 and AL-T0/AL-T**2**  Additional file 2: Table S2. Differentially expressed mRNAs in the AL-T0/AL-T1 and AL-T0/AL-T2 contrasts
Genes (140): ACKR2 ADAMTS1 ADAMTS4 ADAMTS9 ADAMTSL1 APOLD1 APOM ARID5B ARRDC3 ARRDC4 ATF3 AVIL B3GNT2 BCL2L11 BCL7A BCL9 BMAL1 BTG2 CAPN15 CCN1 CDC42EP3 CEBPB CEBPD CHD7 CHRNA9 CIART CNRIP1 CSRNP1 DEPP1 DFFB DLC1 EGR1 EGR2 ELL2 ETS2 EYA1 FAXDC2 FOS FOSL2 FOXO1 FUT8 GATA3 GDNF GFRA2 HIVEP2 HOMEZ HOXD1 IER5 IL18 INKA2 IRF2BP2 IRF2BPL IRS2 ITIH3 KAT2A KCNE4 KIAA0408 KIAA1217 KLF15 KLF2 KLF6 LMOD2 LRRN1 MARS2 MID1 MIGA2 MPV17 MYC MYF6 MYH13 MYOG NAA40 NAV2 NDEL1 NEO1 NET1 NEU3 NFKBIZ NR1D1 NR3C2 NR4A1 NR4A2 NR4A3 OSBPL6 OTUD1 PANK1 PBX1 PER2 PFKFB3 PGAM1 PIK3C2B PITX2 PPP1R10 PPP1R3C PRDM8 PTPA PTPRB RAI14 RASAL2 RASGEF1B RBM20 RGS16 SASH1 SCAMP2 SDC4 SERPINE1 SETBP1 SGMS2 SLC16A12 SLC19A2 SLC22A16 SLC25A25 SLC27A4 SLC31A2 SLCO4A1 SMTNL2 SNX11 SPIDR SPP1 SYBU TBX3 TCIM THBS1 THBS2 TIGAR TMEM100 TMEM98 TNFAIP3 TNNT2 TNRC6B TRIB1 TRPS1 TXNIP UBC UCK2 ZBTB14 ZBTB16 ZDHHC5 ZFP36 ZNF217

Column: 40104_2019_412_MOESM2_ESM.xlsx-ALT0ALT2_DE_proteincodings-Unnamed_1
Caption: the case of mRNA genes, with 149 and 435 DE mRNAs in AL-T0/AL-T1 and AL-T0/AL-T**2**  Additional file 2: Table S2. Differentially expressed mRNAs in the AL-T0/AL-T1 and AL-T0/AL-T2 contrasts
Genes (403): AACS AAK1 ABCC1 ABCC9 ABHD14B ABRA ACHE ACKR1 ACTC1 ADAMTS9 ADCY4 ADCY5 ADRB2 AHDC1 AKAP1 ALDH1A2 ALDH1L1 ALDOC ALPK2 AMER1 ANAPC5 ANGPTL4 ANKRD1 ARHGAP10 ARHGAP26 ARID5B ARMC7 ARRDC3 ARRDC4 ASB15 ASPNAT ATF3 ATOSB ATP1A1 ATP2B3 B3GNT2 B4GALT5 B9D1 BACH1 BACH2 BAZ1B BCAR1 BCAR3 BCL7A BCL9 BCOR BEND3 BEST3 BHLHE40 BMAL1 BPNT1 BRD2 BTG2 C10orf71 C11orf68 C15orf61 C1orf74 C5AR1 C6orf136 CAPN15 CAPN5 CASC3 CASZ1 CBX6 CCDC51 CCL2 CD163 CDC7 CDH1 CEBPB CEBPD CERK CHAC1 CHCHD4 CHD7 CHPF2 CHRNA1 CIART CIDEA CITED2 CLCN1 CLIC2 CNRIP1 COL5A3 COMMD6 CREB3L3 CREM CSRNP1 DBP DDIT3 DDIT4L DEPP1 DFFB DGAT2 DKK2 DLGAP4 DMRT2 DNAJB1 DYRK2 DZANK1 EED EEIG1 EFNB1 EFR3B EGR1 EGR2 ELL2 EMP1 EN1 ENDOV ENOX2 EPAS1 EPHB2 ERRFI1 ESRRA ETS2 EXD2 FAM167B FAM180A FAM222A FANCF FASN FASTKD2 FBXL20 FBXL4 FBXO32 FGF1 FIGN FITM2 FMOD FN3KRP FOS FOSL2 FOXO1 FREM2 FUT8 FZD2 GABARAPL1 GADD45A GATA3 GDNF GFRA2 GLA GNAO1 GOT1 GPD2 H1-0 H1-3 HABP2 HDAC10 HDAC5 HECW2 HIRA HIVEP2 HOMEZ HOXD1 ICAM1 ICMT IFFO1 IL18 IL1R1 IL6R INKA2 IRF2BP2 IRF2BPL KAT2A KIAA0408 KIAA1217 KIAA1328 KIFC3 KLF10 KLF13 KLF15 KLF5 KLF6 KLHDC8B KLHL29 KY LDLRAP1 LEP LGALS12 LMNB2 LMOD2 LRIG1 LRRN1 LSMEM2 MAFF MALL MAP2K6 MAPK4 MARS2 MAST4 METRNL MIGA2 MLXIPL MMP15 MOB3A MPV17 MTA3 MTHFR MUL1 MYC MYF6 MYH13 MYO19 MYOD1 MYOG MYORG NAA40 NADK NAV2 NCF2 NCKAP5L NDEL1 NEO1 NET1 NEU3 NFATC1 NFE2L3 NFRKB NOCT NPAS2 NR1D1 NR3C2 NR4A1 NR4A3 NR6A1 NRIP2 NTSR2 OSBPL6 OSGIN1 OSMR OTUD1 PAK1 PANK1 PAQR4 PARP16 PBX1 PDE4B PDE7A PDGFC PDK4 PEA15 PER2 PER3 PFKFB3 PGAM1 PGAP4 PIGO PIK3AP1 PIK3C2B PITPNC1 PITX2 PLA2G4E PLA2G7 PLBD1 PLEKHF1 PLEKHH3 PLIN1 PLIN2 POLR3H PPARGC1A PPIF PPP1R16B PPP1R1B PPP1R3C PPP1R9B PRKG1 PRMT2IP PRR5L PSD3 PTGR1 PTPN3 PTPRB PTPRU PXYLP1 RAB14 RAPGEF2 RARA RASAL2 RASGEF1B RBM20 RDH16 RETREG1 RGS16 RGS8 RHOF RND3 RNF4 RNF44 RPS6KA1 RUNX1 SAP30 SBK1 SCAMP2 SCARA5 SCD SCD5 SDC4 SDHAF1 SEMA4G SERPINE1 SERTAD3 SFRP1 SFRP5 SGMS2 SH3RF1 SIRAL2 SKP2 SLC16A9 SLC19A2 SLC22A16 SLC25A22 SLC25A25 SLC27A4 SLC29A2 SLC31A1 SLC31A2 SLC35C1 SLC35D1 SLC35E3 SLC4A3 SLC8A3 SLCO2A1 SLCO4A1 SMTNL2 SNX11 SOWAHB SOX8 SOX9 SPIDR SPSB1 ST8SIA5 STARD7 STON2 SYNC SYNJ2 TAGLN3 TBC1D5 TBCC TENM3 THAP9 THBS1 THBS2 THRSP THSD4 TIGAR TIMP3 TIPARP TIRAP TKT TLE4 TLR4 TMEM109 TMEM120B TMEM132A TMEM268 TMUB2 TNFAIP3 TNFRSF11B TNK2 TNNT2 TPCN2 TPX2 TRARG1 TRIB1 TRIM32 TRIM63 TRIM65 TRIM7 TRPS1 TUBGCP5 TXNIP UAP1 UBC UBE2Z UCK2 ULK3 VASH2 VEGFD WDR82 WIPI1 WNT11 XYLT2 YOD1 YPEL2 ZBTB14 ZBTB16 ZBTB5 ZBTB7B ZDHHC5 ZFAND5 ZFP36 ZHX2 ZMIZ1 ZNF217 ZNF385B ZNF395 ZNF462 ZNF518B ZNF691 ZNHIT3 ZSWIM6

Column: 40104_2019_412_MOESM10_ESM.xlsx-Hoja1-Unnamed_1
Caption: score > 75% percentile according to predictions made with the TargetScan algorithm (Additional file **10**)  Additional file 10: Table S10. Identification of conserved mRNA targets for selected highly expressed and differentially expressed miRNAs based on the TargetScan Context++ score
Genes (14): ARRDC3 BACH1 BACH2 FBXO32 GADD45A OSMR PBX1 PDGFC PDK4 THBS1 TXNIP YOD1 ZBTB16 ZFAND5

Column: 40104_2019_412_MOESM8_ESM.xlsx-Hub_score_T0T1-Unnamed_1
Caption: list of selected mRNA genes and their K values is available in Additional file **8**  Additional file 8: Table S8. Estimated Hub scores (K) values for genes differentially expressed in the AL-T0/AL-T1 and AL-T0/AL-T2 contrasts
Genes (479): ACKR2 ADAMTS1 ADAMTS4 ADAMTS9 ADAMTSL1 AEBP2 AHR AKNA APOLD1 APOM AR ARHGAP35 ARID3B ARID5B ARNT ARRDC3 ARRDC4 ARX ATF1 ATF2 ATF3 ATF4 ATF5 ATF6 ATF6B AVIL B3GNT2 BACH1 BACH2 BCL2L11 BCL6 BCL7A BCL9 BCLAF1 BHLHE40 BHLHE41 BMAL1 BTBD3 BTG2 CAPN15 CASZ1 CCN1 CDC42EP3 CDC5L CEBPB CEBPD CEBPG CEBPZ CHD7 CHRNA9 CIART CIC CLOCK CNOT3 CNRIP1 CREB1 CREB3 CREB3L1 CREB3L2 CREB3L3 CREB3L4 CREB5 CREBRF CSRNP1 CTBP2 CTCF CUX1 DBP DDIT3 DEAF1 DENND4A DEPP1 DFFB DLC1 DMRT2 DMTF1 E2F3 E2F4 E2F6 E4F1 EBF1 EBF2 EBF3 EED EGR1 EGR2 ELF1 ELF2 ELF4 ELK1 ELK3 ELK4 ELL2 ENO1 EPAS1 ERF ERG ESR1 ESRRA ESRRB ESRRG ETS1 ETS2 ETV2 ETV3 ETV4 ETV5 ETV6 EWSR1 EYA1 FLI1 FOS FOSB FOSL1 FOSL2 FOXJ2 FOXK1 FOXK2 FOXO1 FOXO3 FOXO4 FOXO6 FOXP4 FOXS1 FUT8 GATA2 GATA3 GDNF GFRA2 GLI2 GLI3 GLIS2 GMEB1 GMEB2 GZF1 HBP1 HDGF HES1 HES2 HEYL HHEX HIC1 HIF1A HINFP HIVEP1 HIVEP2 HLF HLX HMBOX1 HMGA1 HNRNPK HOMEZ HOXA10 HOXA5 HOXA7 HOXC10 HOXC11 HOXD1 HOXD8 HOXD9 HSF1 HSF2 IER2 IER5 IKZF2 IKZF5 IL18 INKA2 IRF1 IRF2BP2 IRF2BPL IRF3 IRF5 IRF7 IRF9 IRS2 ITIH3 JARID2 JDP2 KAT2A KCNE4 KCNIP3 KIAA0408 KIAA1217 KLF10 KLF11 KLF13 KLF15 KLF16 KLF2 KLF5 KLF6 KLF7 KLF9 LBX1 LITAF LMOD2 LRRN1 MAF MAFA MAFF MAFG MAFK MARS2 MAX MAZ MECOM MEF2A MEF2C MEF2D MEIS1 MEOX1 MEOX2 MGA MID1 MIGA2 MITF MLX MLXIP MN1 MPV17 MSC MTF1 MTF2 MXD1 MXD4 MYC MYF5 MYF6 MYH13 MYOD1 MYOG MYPOP MZF1 NAA40 NACC1 NAV2 NDEL1 NEO1 NET1 NEU3 NFAT5 NFATC1 NFATC2 NFATC3 NFATC4 NFE2L1 NFE2L2 NFE2L3 NFIA NFIB NFIC NFIX NFKB1 NFKB2 NFKBIZ NFX1 NFYA NFYC NKRF NR1D1 NR1D2 NR1H3 NR2C1 NR2C2 NR2F2 NR2F6 NR3C1 NR3C2 NR4A1 NR4A2 NR4A3 NR6A1 NRF1 OSBPL6 OTUD1 PANK1 PARP1 PATZ1 PBX1 PBX2 PBX3 PCGF6 PER2 PFKFB3 PGS1 PHF10 PHF20 PIK3C2B PITX2 PITX3 PKNOX1 PKNOX2 PLAGL1 PLAGL2 PPARD PPARG PPP1R10 PPP1R3C PRDM8 PREB PRRX1 PTPA PTPRB PURB RAI1 RAI14 RARA RARB RARG RASAL2 RASGEF1B RAX2 RBM20 RBPJ REL RELA RELB REST RFX1 RFX2 RFX5 RGS16 RNF141 RNF2 RORA RREB1 RUNX1 RXRA RXRB SASH1 SATB1 SATB2 SCAMP2 SDC4 SERPINE1 SETBP1 SGMS2 SHOX2 SIX1 SIX2 SIX4 SKIL SLC16A12 SLC19A2 SLC22A16 SLC25A25 SLC27A4 SLC31A2 SLCO4A1 SMAD2 SMAD3 SMAD4 SMAD5 SMTNL2 SNAI1 SNAI2 SNAI3 SNX11 SON SOX18 SOX6 SOX8 SOX9 SP1 SP2 SP3 SP4 SPIDR SPP1 SREBF1 SREBF2 SRF STAT1 STAT2 STAT3 STAT5A STAT5B STAT6 SUZ12 SYBU TBPL1 TBX1 TBX15 TBX18 TBX2 TBX3 TBX6 TCF12 TCF20 TCF3 TCF4 TCF7L1 TCF7L2 TCIM TEAD1 TEAD2 TEAD4 TEF TFAM TFDP1 TFDP2 TFE3 TFEB TGFB1I1 THAP11 THBS1 THBS2 THRA THRB TIGAR TMEM100 TMEM98 TNFAIP3 TNNT2 TNRC6B TP53 TP63 TRIB1 TRPS1 TSC22D1 TXNIP UBC UBP1 UCK2 USF1 USF2 VEZF1 YBX3 YY1 ZBTB1 ZBTB10 ZBTB14 ZBTB16 ZBTB17 ZBTB2 ZBTB33 ZBTB35 ZBTB4 ZBTB5 ZBTB7A ZBTB7B ZC3H8 ZDHHC5 ZEB1 ZEB2 ZFAT ZFHX3 ZFP36 ZFP90 ZHX2 ZNF133 ZNF140 ZNF143 ZNF148 ZNF174 ZNF175 ZNF202 ZNF217 ZNF219 ZNF239 ZNF281 ZNF292 ZNF322 ZNF326 ZNF333 ZNF35 ZNF350 ZNF384 ZNF395 ZNF423 ZNF496 ZNF639 ZNF652 ZNF668 ZNF692 ZNF746 ZNF821 ZSCAN26

Column: 40104_2019_412_MOESM8_ESM.xlsx-Hub_score_T0T2-Unnamed_1
Genes (706): AACS AAK1 ABCC1 ABCC9 ABHD14B ABRA ACHE ACKR1 ACTC1 ADAMTS9 ADCY4 ADCY5 ADRB2 AEBP2 AHDC1 AHR AKAP1 ALDH1A2 ALDH1L1 ALDOC ALPK2 AMER1 ANAPC5 ANGPTL4 ANKRD1 AR ARHGAP10 ARHGAP26 ARHGAP35 ARID3A ARID5B ARMC7 ARRDC3 ARRDC4 ARX ASB15 ASPNAT ATF1 ATF2 ATF3 ATF4 ATF5 ATF6 ATF6B ATOSB ATP1A1 ATP2B3 B3GNT2 B4GALT5 B9D1 BACH1 BACH2 BAZ1B BCAR1 BCAR3 BCL6 BCL7A BCL9 BCLAF1 BEND3 BEST3 BHLHE40 BHLHE41 BMAL1 BPNT1 BRD2 BTBD3 BTG2 C10orf71 C11orf68 C15orf61 C1orf74 C5AR1 C6orf136 CAPN15 CAPN5 CASC3 CASZ1 CBX6 CCDC51 CCL2 CD163 CDC5L CDC7 CEBPB CEBPD CEBPG CEBPZ CERK CHAC1 CHCHD4 CHD7 CHPF2 CHRNA1 CIART CIC CIDEA CITED2 CLCN1 CLIC2 CLOCK CNOT3 CNRIP1 COL5A3 COMMD6 CREB1 CREB3 CREB3L1 CREB3L2 CREB3L3 CREB3L4 CREB5 CREBRF CREM CSRNP1 CTBP2 CTCF CUX1 DBP DDIT3 DDIT4L DEAF1 DENND4A DEPP1 DFFB DGAT2 DKK2 DLGAP4 DMRT2 DMTF1 DNAJB1 DYRK2 DZANK1 E2F3 E2F4 E2F6 EBF1 EBF2 EBF3 EED EEIG1 EFNB1 EFR3B EGR1 EGR2 ELF1 ELF2 ELK1 ELK3 ELK4 ELL2 EMP1 EN1 ENDOV ENO1 ENOX2 EPAS1 EPHB2 ERG ERRFI1 ESR1 ESRRA ESRRB ESRRG ETS1 ETS2 ETV2 ETV3 ETV4 ETV5 ETV6 EWSR1 EXD2 FAM167B FAM180A FAM222A FANCF FASN FASTKD2 FBXL20 FBXL4 FBXO32 FGF1 FIGN FITM2 FLI1 FMOD FN3KRP FOS FOSB FOSL1 FOSL2 FOXJ2 FOXK1 FOXK2 FOXO1 FOXO3 FOXO4 FOXO6 FOXP4 FOXS1 FREM2 FUT8 FZD2 GABARAPL1 GADD45A GATA3 GDNF GFRA2 GLA GLI2 GLIS2 GLUL GMEB1 GMEB2 GNAO1 GOT1 GPD2 GZF1 H1-0 H1-3 HABP2 HBP1 HDAC10 HDAC5 HDGF HECW2 HES1 HES2 HEYL HHEX HIC1 HIF1A HINFP HIRA HIVEP1 HIVEP2 HLF HLX HMBOX1 HMGA1 HNRNPK HOMEZ HOXA10 HOXA5 HOXA7 HOXC10 HOXC11 HOXD1 HOXD3 HOXD8 HOXD9 HSF1 HSF2 HSF4 ICAM1 ICMT IER2 IFFO1 IKZF2 IKZF5 IL18 IL1R1 IL6R INKA2 IRF1 IRF2 IRF2BP2 IRF2BPL IRF3 IRF5 IRF7 IRF9 JARID2 JDP2 KAT2A KCNIP3 KIAA0408 KIAA1217 KIAA1328 KIFC3 KLF10 KLF11 KLF13 KLF15 KLF16 KLF2 KLF5 KLF6 KLF7 KLF9 KLHDC8B KLHL29 KY LDLRAP1 LEP LGALS12 LITAF LMNB2 LMO2 LMOD2 LRIG1 LRRN1 LSMEM2 MAF MAFB MAFF MAFG MAFK MALL MAP2K6 MAPK4 MARS2 MAST4 MAX MAZ MECOM MEF2A MEF2C MEF2D MEIS1 MEOX1 MEOX2 METRNL MGA MIGA2 MITF MLX MLXIP MLXIPL MMP15 MOB3A MPV17 MSC MTA3 MTF1 MTF2 MTHFR MUL1 MXD1 MXD4 MYC MYF6 MYH13 MYO19 MYOD1 MYOG MYORG MYPOP MZF1 NAA40 NADK NAV2 NCF2 NCKAP5L NDEL1 NEO1 NET1 NEU3 NFAT5 NFATC1 NFATC2 NFATC3 NFE2L1 NFE2L2 NFE2L3 NFIA NFIB NFIC NFKB1 NFKB2 NFKBID NFKBIZ NFRKB NFYA NFYC NKRF NOCT NPAS2 NR1D1 NR1D2 NR1H3 NR1I3 NR2C1 NR2C2 NR2F2 NR2F6 NR3C1 NR3C2 NR4A1 NR4A2 NR4A3 NR6A1 NRF1 NRIP2 NTSR2 OSBPL6 OSGIN1 OSMR OTUD1 PAK1 PANK1 PAQR4 PARP1 PARP16 PATZ1 PBX1 PBX2 PBX3 PCGF6 PDE4B PDE7A PDGFC PDK4 PEA15 PER2 PER3 PFKFB3 PGAP4 PGS1 PHF10 PHF20 PIGO PIK3AP1 PIK3C2B PITPNC1 PITX2 PKNOX2 PLA2G4E PLA2G7 PLAGL1 PLAGL2 PLBD1 PLEKHF1 PLEKHH3 PLIN1 PLIN2 POLR3H PPARD PPARG PPARGC1A PPIF PPP1R16B PPP1R1B PPP1R3C PPP1R9B PREB PRKG1 PRMT2IP PRR5L PRRX1 PSD3 PTGR1 PTPN3 PTPRB PTPRU PXYLP1 RAB14 RAI1 RAPGEF2 RARA RARB RARG RASAL2 RASGEF1B RAX2 RBM20 RBPJ RDH16 REL RELA RELB REST RETREG1 RFX1 RFX2 RFX5 RGS16 RGS8 RHOF RND3 RNF141 RNF2 RNF4 RNF44 RORA RPS6KA1 RREB1 RUNX1 RXRA RXRB SAP30 SATB1 SATB2 SBK1 SCAMP2 SCARA5 SCD SCD5 SCO2 SDC4 SDHAF1 SEMA4G SERPINE1 SERTAD3 SFRP1 SFRP5 SGMS2 SH3RF1 SHOX2 SIRAL2 SIX1 SIX2 SIX4 SKIL SKP2 SLC16A9 SLC19A2 SLC22A16 SLC25A22 SLC25A25 SLC27A4 SLC29A2 SLC31A1 SLC31A2 SLC35C1 SLC35D1 SLC35E3 SLC4A3 SLC8A3 SLCO2A1 SLCO4A1 SMAD1 SMAD2 SMAD3 SMAD4 SMAD5 SMTNL2 SNAI2 SNAI3 SNX11 SON SOWAHB SOX18 SOX6 SOX8 SOX9 SP2 SP3 SP4 SPIDR SPSB1 SREBF1 SREBF2 SRF ST8SIA5 STARD7 STAT1 STAT2 STAT3 STAT5A STAT5B STAT6 STON2 SUZ12 SYNC SYNJ2 TAGLN3 TBC1D5 TBCC TBPL1 TBX1 TBX15 TBX18 TBX2 TBX3 TBX6 TCF12 TCF3 TCF4 TCF7L1 TCF7L2 TCFL5 TEAD1 TEAD2 TEAD4 TEF TFAM TFDP1 TFDP2 TFE3 TFEB TGFB1I1 THAP11 THAP9 THBS1 THBS2 THRA THRB THRSP THSD4 TIGAR TIMP3 TIPARP TIRAP TKT TLE4 TLR4 TMEM109 TMEM120B TMEM132A TMEM268 TMUB2 TNFAIP3 TNFRSF11B TNK2 TNNT2 TP53 TP63 TPX2 TRARG1 TRIB1 TRIM32 TRIM63 TRIM65 TRIM7 TRPS1 TSC22D1 TUBGCP5 TXNIP UAP1 UBC UBE2Z UBP1 UCK2 ULK3 USF1 USF2 VASH2 VEGFD VEZF1 WDR82 WIPI1 WNT11 XYLT2 YBX3 YOD1 YPEL2 YY1 ZBTB1 ZBTB10 ZBTB14 ZBTB16 ZBTB17 ZBTB2 ZBTB33 ZBTB35 ZBTB5 ZBTB7A ZBTB7B ZC3H8 ZDHHC5 ZEB1 ZEB2 ZFAND5 ZFAT ZFHX3 ZFP36 ZFP90 ZHX2 ZHX3 ZMIZ1 ZNF140 ZNF143 ZNF148 ZNF174 ZNF175 ZNF202 ZNF217 ZNF219 ZNF239 ZNF263 ZNF274 ZNF281 ZNF292 ZNF322 ZNF326 ZNF333 ZNF35 ZNF350 ZNF384 ZNF385B ZNF395 ZNF423 ZNF462 ZNF496 ZNF518B ZNF639 ZNF652 ZNF668 ZNF691 ZNF692 ZNF746 ZNF821 ZNHIT3 ZSWIM6
